Paper: PMC9543756
Source: Rummagene, which extracts columns of genes from supplementary tables. Genes are given as human symbols even where the study used another organism, and not in the table's order.

Column: JLCD-57-808.nxml--Unnamed_0
Caption: Table **5**  Preference ratings per participant comparing game‐based speech training (G) with face‐to‐face speech training with a therapist (F). The hypothetical outcomes of the therapy are marked as strong (++) or slight (+–) improvementParticipantp1p2p3p4p5p6p7p8
Genes (3): EXOSC10, EXOSC2, EXOSC9
